Gene lists read by software from the paper's tables and supplementary files (Rummagene). Names were converted to human gene symbols, whatever the organism studied; row order is not kept.

Genes (18): AR, CCL2, CD14, CD163, CD274, CD4, CD68, CD86, CD8A, DDR1, FUT4, LOX, MMP2, NCAM1, PECAM1, PTK2, PTPRC, SPP1
Column: CAS-9999-0-s006.docx-0-Antibody

Genes (18): ACADM, ALDH1A1, CA9, CD24, CD4, CD44, CD8A, CPT1A, CREB1, CS, ERBB2, GAPDH, HADHA, NRF1, PROM1, PTPRC, SLC2A1, VDAC1
Column: CAS-9999-0-s001.docx-0-Antibody

Paper: PMC13655252
